Paper: PMC7858021
Gene lists read by software from the paper's tables and supplementary files (Rummagene). Names were converted to human gene symbols, whatever the organism studied; row order is not kept.

Column: main.nxml--Gene_symbol
Caption: quantitative polymerase chain reaction array covering 84 immune-associated genes was performed. Tables 4 and **5**  Differentially expressed innate and adaptive immune genes from chicken bursa in response to feed treatments compared to control.1,2BacitracinC5AR1CASP1CCR8CD4CD14CD40LGCD8ACSF2IFIH1IFNGIL1BIL1R1IL-2IL-6IL-10IL-15TFMAPK8MX1NFKBIALYZTLR3TLR5HMBS
Genes (24): IL2, CSF2, CD40LG, IFNG, CASP1, IL1B, HMBS, TF, CD8A, IL10, CD4, MX1, LYZ, IL15, TLR3, MAPK8, IL1R1, IL6, C5AR1, CCR8, TLR5, IFIH1, CD14, NFKBIA
